Paper: PMC9855519
Gene lists read by software from the paper's tables and supplementary files (Rummagene). Names were converted to human gene symbols, whatever the organism studied; row order is not kept.

Column: biomedicines-11-00145.nxml--Unnamed_0
Caption: with significance were identified, seven of which were considered risk genes (Ground-OR > 1) (**Table 3**)  Logistic analysis for single-gene and single-cluster modelsIDMMDEIF2S3EXT2CPEB4MCM4MDM2WEE1POLDIP2ZNF264RNF4IRF4STAT2GRB2NF1DUSP6
Genes (8): STAT2, WEE1, ZNF264, MCM4, RNF4, NF1, EXT2, CPEB4
